Paper: PMC6001411 (part 2 of 2)
Source: Rummagene, which extracts columns of genes from supplementary tables. Genes are given as human symbols even where the study used another organism, and not in the table's order.

Column: ijmsv15p0703s1.xlsx-down-regulated-Unnamed_7
Caption: Supplementary table S1  Click here for additional data file
Genes (1812): AAK1, AARS1, AASS, ABCC1, ABCD3, ABHD18, ABHD2, ABI2, ABL1, ABLIM1, ABR, ACACB, ACAD11, ACADM, ACAT1, ACBD6, ACER3, ACIN1, ACOT11, ACOT9, ACOX1, ACTN2, ACTN4, ACTR2, ACTR3, ACTR3B, ADAM17, ADAM19, ADAM9, ADAMTS6, ADD3, ADGRL2, ADSL, AEBP2, AFDN, AFF1, AFF3, AFF4, AFG2A, AFG3L2, AFTPH, AGAP1, AGAP5, AGAP6, AGFG1, AGGF1, AGO2, AGO3, AGO4, AGPAT5, AGPS, AGTPBP1, AHCTF1, AHI1, AHNAK, AHSA1, AKAP10, AKAP13, AKAP7, AKIRIN1, AKT2, AKT3, ALDOA, ALS2, AMD1, AMFR, AMN1, ANAPC1, ANAPC7, ANK2, ANK3, ANKFY1, ANKHD1, ANKLE2, ANKRD1, ANKRD11, ANKRD12, ANKRD13C, ANKRD17, ANKRD26, ANKRD36, ANKRD36C, ANLN, ANO5, ANO6, ANP32B, ANTXR2, ANXA1, ANXA6, ANXA7, AP1G1, AP1M1, AP1S2, AP2A2, AP2B1, AP2M1, APBB2, APC, APLP2, APP, APPBP2, APPL1, AQR, ARB2A, ARCN1, ARF3, ARFGEF1, ARFGEF2, ARHGAP10, ARHGAP12, ARHGAP26, ARHGAP29, ARHGAP32, ARHGAP35, ARHGAP5, ARHGEF12, ARHGEF7, ARID1A, ARID2, ARID5B, ARIH1, ARIH2, ARL6IP4, ARL8B, ARMH3, ARPC2, ARPC4, AS3MT, ASAP1, ASAP2, ASCC3, ASH1L, ASH2L, ASPH, ASXL2, ATAD2, ATAD2B, ATAD5, ATE1, ATF2, ATF7IP, ATF7IP2, ATG2B, ATG4C, ATG5, ATL2, ATM, ATP11A, ATP13A1, ATP13A3, ATP2A2, ATP2B1, ATP2B4, ATP2C1, ATP5F1A, ATP5F1C, ATP5PO, ATP8A1, ATP9B, ATRNL1, ATRX, ATXN1, ATXN10, ATXN2, ATXN7, ATXN7L3B, AZIN1, B4GALT6, BACH1, BAGE4, BAIAP2, BANP, BARD1, BAZ2B, BBS9, BBX, BCAS3, BCKDHB, BCL11B, BCLAF1, BDP1, BFAR, BIRC6, BLTP1, BMPR1A, BMPR2, BMS1, BNIP2, BOLA2, BPNT1, BPTF, BRAF, BRAP, BRD10, BRD8, BRF2, BRWD1, BTBD10, BTBD7, BZW2, C19orf47, C1orf116, C2CD5, C6orf89, CAB39, CACNA1C, CACNA2D1, CACUL1, CALR, CAMK2D, CAMLG, CAMSAP1, CAMSAP2, CANX, CAP2, CAPN7, CAPRIN1, CAPZA1, CAPZB, CARD8, CARS2, CASC3, CAST, CBFA2T2, CBLB, CBR4, CCAR1, CCDC126, CCDC14, CCDC50, CCDC6, CCDC66, CCDC88A, CCDC91, CCND2, CCNI, CCNT2, CCNY, CCSER2, CCT2, CCT3, CCT4, CCZ1, CD2AP, CD59, CD99L2, CDC14B, CDC27, CDC42, CDC42BPA, CDC42BPB, CDC73, CDIN1, CDK13, CDK14, CDK17, CDK5RAP2, CDKAL1, CDKL5, CDS1, CEBPZOS, CECR2, CELF1, CEMIP, CEMIP2, CENPC, CEP112, CEP162, CEP170, CEP192, CEP290, CEP350, CEP57, CEP70, CEP85L, CEPT1, CERS6, CFAP251, CFLAR, CGNL1, CHD2, CHD6, CHD7, CHD9, CHMP5, CHP1, CHST15, CLASP1, CLASP2, CLEC2D, CLNS1A, CMIP, CNOT1, CNOT2, CNOT6, CNOT9, CNST, CNTRL, COA8, COBL, COBLL1, COG2, COG5, COG6, COL11A1, COL1A2, COL24A1, COL5A1, COL6A2, COMMD1, COP1, COPA, COPG1, COPG2, CORO1C, COX4I1, COX5A, COX7C, CPAP, CPD, CPLANE1, CPNE1, CPNE3, CPSF2, CPSF6, CRAMP1, CRBN, CRCP, CREB5, CREBBP, CRIM1, CRKL, CRLF3, CRTC1, CRYZL1, CS, CSDE1, CSE1L, CSGALNACT2, CSNK1E, CSNK1G3, CSPP1, CTBP2, CTCF, CTDSPL2, CTNNA1, CTNNAL1, CTNNB1, CTTN, CUL2, CUL3, CUL4A, CUL5, CUX1, CWC27, CWF19L2, CYP20A1, CYP39A1, CYRIB, DAAM1, DAZAP1, DCAF1, DCAF12, DCAF5, DCAF6, DCAF8, DCAKD, DCBLD2, DCLK2, DCTN5, DCUN1D2, DCUN1D4, DDAH1, DDHD1, DDX10, DDX17, DDX21, DDX42, DDX6, DEK, DENND1A, DENND1B, DENND3, DENND4A, DENND4C, DENND5A, DENND5B, DENND6A, DGKH, DGLUCY, DHTKD1, DHX33, DIAPH1, DKC1, DLAT, DLC1, DLG1, DLG5, DMAC2, DMD, DMPK, DMXL1, DNAAF11, DNAAF9, DNAJA1, DNAJC13, DNAJC2, DNAJC3, DNM1L, DNM2, DNMT1, DNMT3B, DOCK1, DOCK5, DOP1A, DOT1L, DPP8, DPY19L1, DPY19L2, DPYSL2, DRC8, DST, DTNA, DUSP16, DYM, DYNC1LI1, DYNC1LI2, DYNC2H1, DYNLRB1, DYRK1A, DZIP3, EBF3, ECHDC3, ECPAS, EDEM2, EEA1, EED, EEF1A1, EEF1AKMT2, EEF1B2, EEF2, EFCAB13, EFR3A, EFTUD2, EGLN1, EHBP1, EHD2, EHMT1, EIF2A, EIF2AK1, EIF2AK2, EIF2AK4, EIF2B3, EIF2S2, EIF2S3, EIF3A, EIF3B, EIF3E, EIF3H, EIF3I, EIF3L, EIF3M, EIF4A1, EIF4A2, EIF4B, EIF4E3, EIF4ENIF1, EIF4G3, EIF5B, EIF6, ELF2, ELK4, ELMO1, ELP2, EMC2, EMILIN2, EML4, EMSY, ENAH, ENO1, ENOSF1, EP300, EP400, EPAS1, EPB41, EPB41L2, EPB41L4A, EPB41L5, EPC2, EPG5, EPN2, EPS15, EPS15L1, ERBB2, ERBIN, ERCC6L2, ERGIC1, ERGIC3, ERMP1, ESCO1, ESYT2, ETF1, ETFA, ETNK1, ETS1, EVI5, EVL, EWSR1, EXOC1, EXOC2, EXOC4, EXOC6, EXOC6B, EXOC7, EXOG, EXOSC10, EXOSC9, EYA1, EZH1, EZH2, FADS2, FAF1, FAM107B, FAM120A, FAM13B, FAM171A1, FAM193A, FAM193B, FAM199X, FAM228B, FAM53B, FANCL, FARP1, FASTKD1, FAT1, FAT4, FBN1, FBN2, FBXL17, FBXL20, FBXL3, FBXL4, FBXL7, FBXO11, FBXO25, FBXO31, FBXW11, FBXW7, FCHSD2, FGD4, FGD6, FGFR2, FGGY, FHL2, FIP1L1, FKBP3, FKBP5, FLI1, FLNA, FMNL2, FN1, FNBP1, FNBP4, FNDC3A, FNDC3B, FNIP1, FNTA, FOCAD, FOXJ2, FOXJ3, FOXN3, FOXP1, FRMD4A, FRYL, FSCN1, FSD1L, FTO, FUNDC1, FXR1, G3BP1, G3BP2, GAB1, GABPB2, GALNT17, GALNT7, GAPDH, GAPVD1, GAREM1, GAS2, GATAD2B, GDAP2, GDI2, GFM2, GFPT1, GGNBP2, GID8, GIGYF2, GINM1, GIT2, GLCCI1, GLCE, GLG1, GLS, GLUD1, GLUL, GLYR1, GMPS, GNAI2, GNAQ, GNB1, GNE, GNS, GOLGA4, GOLIM4, GOLM2, GON4L, GOT2, GPATCH8, GPBP1, GPD2, GPHRA, GPI, GPR107, GSAP, GSDMD, GSK3B, GSR, GTF2H2C_2, GTF2I, GTF2IRD2, GUSB, H1-2, H1-3, H4C5, H4C9, HACE1, HADHA, HADHB, HAPSTR1, HAT1, HDAC4, HDAC9, HDGFL3, HDHD2, HEATR5B, HECTD1, HECTD2, HECW2, HERC1, HERC2, HERC3, HERC4, HERPUD2, HGS, HIF1A, HIPK1, HIPK2, HIPK3, HMBOX1, HMGCS1, HNRNPA2B1, HNRNPC, HNRNPH1, HNRNPH3, HNRNPLL, HNRNPM, HNRNPU, HNRNPUL1, HOMER1, HOOK3, HP1BP3, HSBP1, HSDL2, HSP90AA1, HSP90B1, HSPA9, HSPB1, HTRA1, HUWE1, HYCC1, IARS2, IDH3B, IFNGR2, IFT172, IFT74, IFT81, IGF1R, ILF2, INPP4B, INPP5A, INSR, INTS3, INTS4, INTS7, INTS8, INTU, IPO11, IPO5, IPO7, IQGAP1, IQSEC1, IREB2, IST1, ITFG1, ITGA1, ITGAL, ITGAV, ITGB7, ITGB8, ITPR1, JADE1, JAK1, JAK2, JARID2, JAZF1, JCAD, JMJD1C, JPH1, JUN, KANK1, KANSL1, KANSL1L, KAT7, KATNAL1, KATNBL1, KCNH8, KDM1A, KDM2A, KDM3B, KDM4B, KDM4C, KDM5A, KDM6A, KDM7A, KHDRBS3, KIAA0319L, KIAA1586, KIDINS220, KIF13A, KIF1B, KIF20B, KIF5B, KLC1, KLHL2, KLHL24, KLHL7, KMT2C, KMT2E, KMT5B, KNTC1, KPNA1, KPNA5, KPNB1, KRIT1, KRT19, KRTCAP2, KTN1, LAMB1, LAMC1, LAMP1, LAPTM4B, LARGE1, LARP1, LARP1B, LARP4, LARP4B, LAS1L, LCLAT1, LCORL, LDB1, LDLRAD3, LGR4, LIFR, LIG1, LIG3, LIN9, LMBRD1, LMNB1, LMO7, LNX2, LONP2, LPAR3, LPGAT1, LPP, LRBA, LRCH3, LRIG2, LRP6, LRPPRC, LRRC37A3, LRRC37B, LRRC8A, LRRFIP2, LSM14A, LTAP1, LTBP1, LTBP4, LUC7L2, LUC7L3, LYPD6, LYPLA1, LYST, LZIC, MACF1, MAGOH, MAN1A2, MAN1B1, MANBA, MAP3K2, MAP3K4, MAP3K5, MAP4, MAP4K2, MAP4K3, MAP4K5, MAPDA, MAPK1, MAPK8, MAPK8IP3, MAPKAP1, MAPKAPK2, MAPKAPK3, MARCHF6, MARCHF8, MARK3, MAST2, MAST4, MASTL, MAT2A, MATR3, MBNL1, MBNL2, MBOAT1, MBOAT2, MBTD1, MBTPS1, MCC, MCCC1, MCCC2, MCF2L2, MDM2, ME2, MED1, MED13, MED14, MED17, MED29, MEF2A, MEMO1, METAP1, METAP2, METTL15, METTL3, METTL6, MFF, MFSD8, MGA, MGAT5, MGRN1, MIB1, MID1, MIMS1, MINDY3, MIS18BP1, MKLN1, MLF2, MLLT10, MLLT3, MMP16, MON2, MPDZ, MPHOSPH9, MPP1, MPRIP, MRC2, MRPL22, MRPS5, MSH2, MSH3, MSL1, MT-ND5, MTA3, MTDH, MTG1, MTHFD2L, MTMR1, MTMR10, MTMR3, MTPN, MTREX, MTRR, MTSS1, MTUS1, MYBL2, MYBPC3, MYCBP2, MYH10, MYH3, MYH9, MYL9, MYO1C, MYO1D, MYO1E, MYO5A, MYO9A, MYO9B, MYOCD, MYOF, MYPN, MYSM1, N4BP2L2, NAA16, NAA25, NAAA, NAALADL2, NAB1, NAE1, NAP1L1, NAP1L4, NAV1, NAV3, NBAS, NBEA, NBPF10, NCBP1, NCKAP1, NCOA3, NCOA6, NCOR1, NCOR2, NDRG3, NDST1, NDUFA10, NDUFS1, NDUFV2, NEDD1, NEIL3, NEK1, NEK7, NEK9, NEMF, NF1, NFATC1, NFATC3, NFE2L2, NFIC, NFXL1, NFYC, NID1, NIN, NINL, NIPAL2, NIPBL, NIPSNAP2, NKTR, NNT, NOMO3, NONO, NOX4, NPAT, NPEPPS, NPHP4, NPLOC4, NPTN, NR1D2, NR2C1, NR3C1, NRBP1, NRBP2, NRDC, NRF1, NSD1, NSD2, NSD3, NSMCE2, NUDT4, NUP133, NUP153, NUP42, NUP43, NUP54, NUP88, NUP98, NUS1, NUSAP1, OAT, OCIAD1, OGA, OGDH, OGT, OMA1, OPA1, ORC2, ORC3, ORC4, OSBPL9, OTUD4, OTULIN, OVOL2, OXCT1, OXSR1, P4HB, PABPC1, PABPC4, PABPN1, PAIP1, PAIP2, PAK2, PALLD, PAM, PAN3, PAPOLA, PAPOLG, PAPPA2, PAPSS1, PARD3, PARG, PARN, PARP12, PARP4, PARP8, PATL1, PBRM1, PCCA, PCCB, PCID2, PCM1, PCMT1, PCMTD1, PCNX1, PCYT1A, PDAP1, PDCD11, PDCD6IP, PDE10A, PDE4D, PDE4DIP, PDE7A, PDE8A, PDHX, PDIA3, PDIA4, PDIA6, PDK1, PDLIM1, PDLIM5, PDPK1, PDPR, PDS5A, PDS5B, PDXDC1, PDZRN3, PEAK1, PEX13, PFKFB4, PGAP1, PGS1, PHACTR4, PHC3, PHF20, PHF21A, PHF3, PHF7, PHF8, PHGDH, PHIP, PHKB, PHLDB2, PHLPP1, PHTF1, PI4KA, PIAS1, PIAS2, PICALM, PIK3C2A, PIK3C2B, PIK3C3, PIK3R1, PIP5K1A, PITPNA, PITPNB, PKD2, PKM, PKN2, PKNOX1, PKP1, PKP4, PLCL1, PLCL2, PLEC, PLEKHA1, PLEKHA2, PLEKHA5, PLEKHA7, PLOD2, PLPP1, PLPP3, PLXDC2, PLXNA2, PMS1, PMS2, PNISR, PNN, POGZ, POLA1, POLB, POLE, POLH, POLI, POLR1A, POLR2A, POM121, POM121C, POPDC1, PPA2, PPARA, PPFIA1, PPHLN1, PPIL2, PPIL4, PPIL6, PPM1B, PPME1, PPP1CB, PPP1R12A, PPP1R12B, PPP1R12C, PPP1R13B, PPP2R3A, PPP2R5C, PPP3CB, PPP4R1, PPP5C, PPP6R1, PPP6R2, PPP6R3, PRB4, PRDM5, PRDX6, PRELID2, PREX2, PRIMPOL, PRKAA1, PRKACB, PRKCSH, PRKDC, PRKRIP1, PRP4K, PRPF3, PRPSAP1, PRPSAP2, PRR14L, PRRC2A, PRRC2B, PRRC2C, PRRX1, PRUNE1, PSAP, PSD3, PSMB1, PSMD1, PSMD11, PSMD13, PSME3, PSME3IP1, PSME4, PSMF1, PSPC1, PTAR1, PTBP2, PTCD3, PTGES3, PTGR1, PTGR2, PTK2, PTP4A2, PTPN11, PTPN12, PTPN13, PTPN14, PTPN2, PTPN4, PTPRA, PTPRF, PTPRG, PTPRJ, PTPRK, PTPRM, PTTG1IP, PUM1, PUM2, QKI, QRICH1, QRICH2, QSER1, R3HDM1, RAB12, RAB18, RAB23, RAB28, RAB2A, RAB3GAP1, RAB3GAP2, RAB3IP, RAB5C, RAB6A, RAB7A, RABEP1, RABGAP1, RABGAP1L, RABGEF1, RAC1, RACK1, RAD23B, RAD50, RAF1, RALGAPA1, RALY, RANBP1, RANBP17, RANBP2, RANBP9, RAPGEF6, RAPH1, RARS1, RARS2, RASA1, RASA2, RASSF3, RAVER2, RB1CC1, RBBP4, RBM25, RBM26, RBM27, RBM33, RBM39, RBM41, RBM5, RBM6, RBMS1, RBX1, RC3H1, RC3H2, RDX, REPS1, RERE, REV1, REV3L, RFC1, RGPD4, RGPD5, RHEB, RHOA, RHOBTB3, RHOT1, RIC1, RIC8B, RICTOR, RIGI, RIT1, RLF, RMND5A, RNASEH2B, RNF115, RNF13, RNF138, RNF144A, RNF168, RNGTT, RNPS1, ROBO1, ROBO2, ROR1, ROR2, RPA1, RPAP2, RPL14, RPL17, RPL19, RPL31, RPL37A, RPL5, RPL8, RPLP0, RPRD1A, RPRD1B, RPRD2, RPS15A, RPS17, RPS27, RPS3, RPS6, RPS6KA3, RPS6KC1, RPTOR, RRAS2, RREB1, RRP36, RRP7A, RSBN1, RSF1, RSRC1, RSRC2, RSU1, RTEL1, RTF1, RTF2, RTN4, RUFY1, RUNX1T1, RYK, RYR2, SACS, SAE1, SAFB, SAMD4A, SANBR, SAR1A, SART3, SBF2, SCAF11, SCAF4, SCAF8, SCAMP4, SCAP, SCD, SCHIP1, SCMH1, SCNM1, SCUBE3, SCYL2, SDF4, SDHAF2, SDHC, SEC11A, SEC14L1, SEC23A, SEC24B, SEC31A, SEC61A1, SEC63, SECISBP2, SEMA3C, SEMA5A, SENP1, SENP6, SEPSECS, SEPTIN10, SEPTIN11, SEPTIN9, SERINC3, SERINC5, SETD2, SETD3, SETD5, SF1, SF3B3, SFMBT2, SFXN1, SGK3, SGMS1, SGPP2, SH3KBP1, SHOC1, SHOC2, SHPRH, SHQ1, SIN3A, SIPA1L1, SIPA1L2, SIRT5, SKA3, SKIL, SKP1, SLAIN2, SLC16A10, SLC1A4, SLC20A2, SLC25A24, SLC25A26, SLC25A3, SLC25A30, SLC2A12, SLC30A5, SLC35D4, SLC35F5, SLC38A1, SLC38A2, SLC38A7, SLC45A4, SLC4A7, SLC71A2, SLC8A1, SLC9D1, SLF1, SLF2, SLK, SLMAP, SLTM, SMAD1, SMAD2, SMAD5, SMARCA2, SMARCA4, SMARCA5, SMARCC1, SMARCD1, SMC1A, SMC3, SMC5, SMC6, SMCHD1, SMG1, SMG6, SMN1, SMU1, SMURF2, SND1, SNRK, SNRNP48, SNRPN, SNX1, SNX13, SNX14, SNX2, SNX25, SNX27, SNX5, SNX6, SOBP, SOCS7, SOD2, SORBS1, SORT1, SOS2, SOX13, SOX5, SOX6, SP100, SP3, SPAG9, SPATA7, SPATS2, SPATS2L, SPECC1, SPECC1L, SPG11, SPG21, SPICE1, SPIDR, SPIN1, SPIRE1, SPPL2A, SPRED2, SPRR1B, SPTAN1, SRBD1, SREBF2, SRP54, SRP72, SRPK1, SRRM2, SRSF11, SS18, SSBP2, SSH1, SSH2, ST13, ST3GAL5, ST3GAL6, ST6GAL1, STAG1, STAG2, STAM, STAMBP, STARD7, STARD9, STAT3, STAU1, STAU2, STIL, STK11, STK3, STK33, STK38, STK39, STRN, STRN3, STT3A, STT3B, STX6, STYX, SUCO, SUGP2, SUMF1, SUN1, SUPT16H, SUPT20H, SUPV3L1, SUSD1, SUV39H2, SUZ12, SWT1, SYK, SYMPK, SYNE1, SYNE2, SYT15, TAB2, TACC1, TADA2A, TAF12, TAF15, TAF1B, TAF1D, TAF4B, TALDO1, TANC1, TANC2, TAOK1, TAOK3, TARS3, TASOR, TAX1BP1, TBC1D1, TBC1D14, TBC1D22A, TBC1D3, TBC1D4, TBCD, TBCE, TBCEL, TBK1, TBL1XR1, TBX5, TCERG1, TCF12, TCP1, TCP11L1, TDRD12, TDRD3, TEAD1, TET1, TET2, TEX2, TFDP1, TFRC, TGFB1, TGOLN2, THAP4, THBS1, THSD4, TIA1, TIAM2, TIMM23B, TIMMDC1, TJP1, TLE4, TLK1, TLK2, TLN1, TMCC1, TMED2, TMED4, TMEFF1, TMEM116, TMEM138, TMEM164, TMEM165, TMEM181, TMEM220, TMEM245, TMEM38B, TMEM39A, TMEM50B, TMEM63A, TMEM65, TMEM67, TMEM71, TMEM87A, TMF1, TMLHE, TMPO, TMTC1, TNIK, TNKS, TNKS2, TNPO1, TNPO3, TNRC6A, TNRC6C, TNS2, TOGARAM1, TOMM70, TOP1, TOP2A, TOP3A, TOPBP1, TPGS2, TPI1, TPM1, TPM4, TPT1, TRA2B, TRAF6, TRAK2, TRAPPC11, TRAPPC9, TRIM2, TRIM24, TRIM25, TRIM33, TRIO, TRIP12, TRIT1, TRMT1L, TRMT2B, TRMU, TRNAU1AP, TRPC1, TRPM7, TRRAP, TSG101, TSN, TSPAN12, TTBK2, TTC27, TTC28, TTLL5, TUBGCP3, TUBGCP5, TUSC3, TUT4, TVP23C-CDRT4, TXNDC11, TXNRD3, TYMS, UACA, UBA2, UBA3, UBA6, UBAP2, UBAP2L, UBASH3B, UBB, UBE2D2, UBE2G1, UBE2H, UBE2I, UBE2J2, UBE2K, UBE2L3, UBE2W, UBE3A, UBE3B, UBE3C, UBE4B, UBP1, UBQLN1, UBR1, UBR3, UBR4, UBR5, UBXN2A, UBXN4, UGGT1, UGGT2, UGP2, UHRF2, UNC13B, UPF2, UQCC1, UQCRC2, UQCRH, URB2, USO1, USP1, USP13, USP14, USP22, USP25, USP28, USP3, USP32, USP33, USP34, USP4, USP42, USP46, USP48, USP53, USP54, USP8, USP9X, USPL1, UTP14A, UTP6, UTRN, UVRAG, VCAN, VCL, VCP, VDAC1, VDAC2, VEZT, VLDLR, VMP1, VPS11, VPS13A, VPS13B, VPS13C, VPS13D, VPS26C, VPS35, VPS35L, VPS37A, VPS41, VPS53, VRK2, VTA1, VTI1A, VTI1B, VWA8, WAC, WAPL, WARS1, WDFY3, WDHD1, WDR26, WDR33, WDR37, WDR43, WDR59, WDR7, WDR70, WDSUB1, WIPI1, WNK1, WNK2, WSB1, WWC2, WWC3, XBP1, XPO1, XPO4, XPO5, XPO7, XPR1, XRCC5, XRN1, XRN2, YEATS2, YLPM1, YME1L1, YWHAE, YWHAZ, YY1, YY1AP1, ZBTB20, ZBTB35, ZBTB44, ZC3H11A, ZC3H12C, ZC3H6, ZC3H7A, ZCCHC4, ZCCHC7, ZDHHC17, ZDHHC20, ZDHHC21, ZEB1, ZFAND4, ZFAND6, ZFAT, ZFC3H1, ZFR, ZFX, ZFYVE9, ZMYM2, ZMYM4, ZMYND11, ZMYND8, ZNF124, ZNF141, ZNF148, ZNF160, ZNF207, ZNF236, ZNF280D, ZNF292, ZNF382, ZNF385D, ZNF394, ZNF512, ZNF514, ZNF521, ZNF532, ZNF544, ZNF573, ZNF608, ZNF638, ZNF644, ZNF652, ZNF791, ZNF800, ZNF827, ZNF880, ZRANB1, ZYG11B, ZZEF1, ZZZ3
